Gene lists read by software from the paper's tables and supplementary files (Rummagene). Names were converted to human gene symbols, whatever the organism studied; row order is not kept.

Genes (6): CDH1, CDH2, DNMT3B, NANOG, PIWIL1, POU5F1
Column: ijms-27-00823.nxml-Table_4-Unnamed_0

Genes (7): CDH1, CDH2, DNMT3B, GAPDH, NANOG, PIWIL1, POU5F1
Column: ijms-27-00823.nxml-Table_8-Primer

Paper: PMC12841119
